Source: Rummagene, which extracts columns of genes from supplementary tables. Genes are given as human symbols even where the study used another organism, and not in the table's order.

Genes (15): THSD7A LOXHD1 GRHL2 LAMA5 AGBL1 TSPOAP1 ZEB1 TCF4 SLC4A11 PIDD1 COL8A2 LAMB1 COL18A1 OVOL2 RORA
Column: AOS-104-873-s004.xlsx-Sheet2-Unnamed_5

Paper: PMC13751880
